Paper: PMC9151735
Source: Rummagene, which extracts columns of genes from supplementary tables. Genes are given as human symbols even where the study used another organism, and not in the table's order.

Column: main.nxml--Target_gene
Caption: iQ SYBR Green Supermix kit (Bio-Rad), with the primers listed in the Table below (**Table 1**)  List of primers used for qPCR analysisGAPDHPPARγCD206TNFαCXCL10CCL22IL-10
Genes (5): CCL22 MRC1 IL10 CXCL10 GAPDH
